Paper: PMC12362137
Source: Rummagene, which extracts columns of genes from supplementary tables. Genes are given as human symbols even where the study used another organism, and not in the table's order.

Column: mmc1.docx-3-CLUSTER_1
Genes (7): GFAP, IL1B, IL2, CCL2, NGF, VEGFA, BDNF
